Paper: PMC12094185 (part 4 of 4)
Gene lists read by software from the paper's tables and supplementary files (Rummagene). Names were converted to human gene symbols, whatever the organism studied; row order is not kept.

Column: jcb_202408042_tables2.xlsx-F-Datasets_vertebrates-HGNC_ID_3
Genes (1787): SALL2 ESRP2 CEP192 EIF4G1 RPS15A GSPT2 RRP9 NOTCH2 C1orf226 DNAJC1 PPIE NIFK KIF13B CLPTM1 R3HDM2 CNOT3 ARFGEF3 FHL2 NFS1 MRPS10 NLE1 GIGYF2 NUDC DNAJC7 DDX20 REEP4 E2F4 TMEM131L THOC2 RPLP0 BCLAF1 ZC3H11A CPAP MCRIP1 GRIP1 SNRNP40 LAS1L SEC11A AUP1 SUPV3L1 UBXN8 ZMAT2 MTR PIAS1 RPF2 CCDC174 MEX3D DNTTIP2 SENP1 NCOA2 HDAC3 LRRC59 STIM2 AP2A1 NELFE GORASP2 DDX41 POLR2L TNIK PDK1 YEATS2 CPSF2 TTC28 RPS10 ATP6AP2 LENG8 LARP6 ITSN1 FAM120C PRRC2A TAB2 NDUFA9 SHMT2 SUCLA2 L3MBTL2 SETD2 HSPBP1 CDC20 CLPX TP53BP2 CIP2A XTBD1 GPS2 PPP2R5C SZRD1 RBM20 WRAP73 UTP20 FAM120B SMG7 GEMIN4 GPATCH8 UPF2 SLX9 H1-3 MRPL1 SNRPD2 MTIF2 TAB1 RCOR3 ATXN2 NMNAT1 JPH1 RBM28 CDR2 PRMT5 HNRNPA1 NEK1 GPBP1 SF1 PRPF38A AHCY RAI1 TIAL1 SERBP1 SCAMP3 DIDO1 CEP135 UBR4 NDUFS6 KIF7 TTC1 MRPL39 FMR1 HNRNPK USP54 TTC4 PCBP2 HNRNPUL2 RPS2 DENND4B MAP7D3 KIZ UBTF N4BP1 CYLD CEP85L MRPS17 PWP2 HNRNPD NUP50 TRIP4 ANKRD44 NKAP CENPC ARHGAP1 USP10 CAMK2D CAMK2G RPP25L MRPL48 ARMCX5 ZNF629 TPM4 MRTO4 RING1 NCOA5 NUP88 TRIP6 TRIM36 AAAS PDCD4 PCF11 IPO11 NOC3L TOP2B HLA-C DNAJA1 SUPT4H1 CDC37 HADH ALYREF EXOSC4 YJU2 GPHRA RBM8A OCIAD1 MOV10 SHROOM1 VIRMA TSHZ3 AP1G1 EIF3L CCDC138 UBE4A PABPC1 MRPS31 TROAP PHKA1 EIF3M SSBP1 LSM12 NDUFAF5 SYNJ1 ASPM UTP6 PLXNB2 RSL1D1 CLGN GKAP1 TSR1 MRPL38 CDC73 CWC27 EIF3A PPIL4 CACYBP WDR62 GAK MRPL44 XAB2 CLPP DIS3L2 FXR2 COIL LIG1 BTF3L4 CNOT10 TMEM38B MMGT1 YWHAB ZMYM4 MASTL WDR41 CISD2 SLC25A4 SNRPG STX5 CASK CNOT9 KIF1C NPLOC4 TSLIG3C RPTOR CLINT1 RNMT IFT57 CNOT8 HNRNPL FAM184A CTNNAL1 NUP188 CELF1 MRPL15 SNW1 POLR2C ZCCHC8 TAPT1 DGKE REEP2 ITGB1 TRIP11 STRN4 GRAMD1B KIAA0232 MRPS18C PCGF1 CAMLG AHI1 PNRC1 SMG8 EMC3 AP2M1 RNF20 DHRS7 LMNB2 RAVER2 SPAG5 ZDBF2 MBOAT2 HOMEZ MRPL24 IK CLIC1 TRIM27 SRP72 H1-10 GTPBP4 BUD31 ENTR1 CLCN7 BTG3 YLPM1 H1-0 DOT1L BRCA1 CEP152 ATP6V1F AGFG1 HOOK3 LSM2 MRPL49 EWSR1 TYW1 SNRNP200 NYNRIN DDX49 DIS3L PDCD11 ZNHIT3 ELAVL2 MRPS26 GSE1 TUBB3 HNRNPAB SNRPA1 NDUFS4 DHX16 ASCC2 DIAPH3 CIAO1 SCYL2 KIAA1217 NPAT PLEKHA7 SAR1A ZMPSTE24 TNIP2 FNDC3B SEC63 PHB1 NUMBL ACAD9 NOP53 ASCC3 FOXK1 SNRPD1 TRIM26 ITSN2 DNAJC10 EIF4G2 TBL2 CRNKL1 H3C1 EXOSC1 XPO5 NDUFS3 MRPS16 BEND3 MDH2 MBNL1 UQCC1 PRKCD IGF2R ATF6 TCF7L2 INTS9 SLC25A6 CCAR2 LSM6 INTS10 PAIP1 NUCLEOLIN PSMD7 RPL27 GPAT4 SNRPB CNKSR3 PHAX ITGAV PRPF19 SEC24A HIVEP1 PPP6R1 ZBTB21 PARN SNRPB2 TRA2A CUL1 CDC40 SUN2 TENT4B SPATS2 CELF2 NOP14 E2F6 ACBD3 EMC1 RPL11 TBC1D2B CSNK1A1 BCL9 YBX1 IBTK SPG11 ITPR3 TAF15 MARK1 WDR43 LZTS1 RAB7A TXLNG CYB5A VAPB PGRMC1 PUM2 FOXM1 SLC30A9 MAPRE1 C1D SORBS1 CCDC9 ALDH9A1 CHP1 IARS2 TRA2B TRPS1 ACOT1 UBR5 HOOK1 LIMD1 PPP4R2 LPP PUS7 SF3B6 SRSF9 NOP16 CNTROB RAB3GAP2 TMEM109 G3BP1 PPP6R3 PIK3AP1 SYMPK DHX33 ACAT1 DCP1B PFDN2 DDX31 AGBL1 UTP15 NDUFA12 NSDHL TBC1D20 SETD5 IPO8 PIP4K2C PWP1 ITPR1 SPATA2 NOVA2 THOC5 ZNF362 FOXO1 AGO4 SDAD1 WDR6 EIF4B KIAA1671 ERAL1 OSBPL3 CEP72 SSR1 PLRG1 ILF3 LSM14A NXN PCGF6 VANGL2 SRPRA LMAN1 KGD4 NEDD1 GRSF1 SENP6 ZNFX1 PASK DDX50 DHX9 KNL1 PARD3 ECHS1 BBS2 UBAP2L EIF4A2 PES1 NOM1 POP7 HERC1 MPHOSPH6 INF2 HARS2 GPBP1L1 SLC4A7 NUDCD2 ABCF3 ITPR2 USE1 PCM1 MIA2 CDCA3 RBM6 CNOT1 KLC2 NUFIP2 MMS19 SMG6 SPRY4 LRRC49 AP2A2 STAU2 SYF2 CHD5 CEP295 DHX8 SNAP47 CCDC14 BLM SAP18 MACROH2A1 IFT81 CDK5RAP2 EIF2A PHF3 USP11 EP400 PRCC RPN1 NUFIP1 EFTUD2 SMAP2 HELZ KHDRBS1 YWHAE DICER1 NIN KNSTRN EIF4G3 PTPN13 UTP18 DSG2 RNF214 NDUFS8 EMC8 SRPK2 PRPF3 TAB3 ABRAXAS2 CBLL1 YBX3 CEP350 PIBF1 MRPS18B NUDCD3 THOC6 PIK3R1 FARSA ZCCHC24 CCAR1 RAD18 CAPRIN2 CLTC AZI2 PFKM ARID1A PIK3C2A RBM4 PDCD7 CLCC1 TSLIG3B GEMIN2 MEX3A CHD8 G3BP2 HROB INTS12 PPWD1 EIF2AK2 RPP40 SEC61B PTPN14 FRAS1 TARBP2 ZNF608 ATL1 POLRMT TRIM56 C2CD5 DHX30 WDR36 KDM2B ZC3H18 CDR2L GEMIN5 BICRA PNPT1 EXOSC7 CDK5RAP3 BOP1 IRS2 BTAF1 NXT1 OGDH RPS6KA3 CUL3 ASNS PPP4C SYNM SUGP1 VMA22 MIF4GD CNOT7 GGA2 TUT7 SNRPC POLDIP2 CDCA2 LZTS2 EIF3E KDM1A PRR12 CLP1 AARS2 STRN3 STXBP4 RPAP2 RPAP3 KHDC4 HAUS3 SUFU NUP153 NFRKB BCL2L2 CDKAL1 RAB3GAP1 EIF3F ANP32E UBAC2 CNOT11 NFIB UTP11 CRK NOL10 CLUH MRPL45 JMJD1C VKORC1L1 PEAK1 ZBTB5 BTG1 DDRGK1 MLLT10 TMEM209 ELAC2 MKRN2 NCOA1 TET1 UBAP2 N4BP2 OBSL1 TBL3 PPP4R3A ECPAS KHNYN AKTIP TPM3 KANK2 GOPC RPS3A BCR SPNS1 SNX19 FBF1 RRP1B ATP5MG API5 DLST UNK PEX5 USP39 SRRT SMG5 FKBP3 AFDN CPVL EXOSC2 MRPL42 EDC3 SLC6A15 CPEB2 PNISR SYNE3 EIF2B1 RASSF8 RECQL5 CMTR1 FHIP1A SLC4A1AP NDUFA2 TELO2 GEMIN7 PAN2 MLF1 DNAJC16 TRIM33 LSM5 STIL DVL1 C9orf72 CCT7 USP30 OSBPL8 DPCD PRP4K ZNF346 THOC7 CASC3 MRPL37 ZFR NAP1L1 RABGAP1L PYCR3 SCAF11 IGF2BP1 CSPP1 PARP16 STIP1 ZNF451 POLR2G BLTP2 PAN3 HABP4 CAV1 STAU1 ST7 RPL23 STT3A CUX1 RBM3 FNDC3A UBE2O OAT ORC5 SF3B3 LSM14B PPIH WDR12 TACC1 WBP4 SFXN1 ILF2 NDUFS2 RTCB PCIF1 PPP1R8 MTNAP1 THUMPD3 MRPL14 NETO2 SRSF6 U2AF1 SF3B1 HNRNPC RAPH1 DHX29 DHX40 WTAP NEK4 ATAD3B WAC PHF8 QTRT1 INTS4 CARS2 TSG101 STT3B BTG2 DOCK4 EBNA1BP2 LARP1 AFG2B ARID3A PPHLN1 CEP112 TARDBP MIA3 DNMBP SCAPER NIPBL SIPA1L1 DHX38 NAA35 USP47 C19orf47 CCDC12 NUP98 BZW1 KMT2A TBC1D31 ZBTB10 NUMB YKT6 TXLNA SKIC2 NOL7 FAM193B SCAF1 CPSF7 DAP3 TYMS IFT74 LSM3 FAM135A UCK1 DVL3 CNOT6 FBXO38 LUZP1 ZNF24 CCDC6 LARS1 CEP55 RPL30 CWC22 MRPL12 TM9SF3 ZMYM1 GTPBP10 BZW2 PSMA1 MAML1 GGA1 OTUD4 SECISBP2 DCAF13 YWHAH EIF3H SLIRP PEX19 CSTF3 TEX10 BUB1B ADAR TEX2 RBM5 CEP131 NVL CCDC18 ARHGEF18 ARL6IP5 PCBP1 DHPS PDRG1 UNKL INTS1 QSER1 SLC12A2 DNAJA3 SEC22B MIS18BP1 EIF4ENIF1 NUP205 MRPS28 PHLDB1 RP9 MRPS22 ICMT HCFC2 TMX1 KEAP1 FBRSL1 PGRMC2 PDE3B EDC4 VMA12 PPIL1 SPCS2 PLEKHH2 RBM34 PRKCI UPF1 MRPS27 CWF19L1 UGT8 ZC3H14 CCT2 NELFCD TRIM37 MED27 MAP2K1 PUM3 FUS DDX27 SNRPE CCDC88A GPAT3 TRAF7 FTSJ3 SNRPF YTHDF3 EIF3I SEC23B MSI1 NPM1 RBM22 ZBTB9 PRPF4 SACK1B FASTKD2 HNRNPA2B1 MYCBP LARP1B SURF6 CACTIN BMP2K NISCH NIP7 TDRD3 HSPA4 BMS1 CHTOP EIF3B MRM3 RCL1 STBD1 CTNNBL1 AGO1 TTF2 RBM25 APC SMCHD1 MLF2 TNPO1 WASHC5 CBL HIP1 EXPH5 CCT4 BAG2 CCDC47 TTC14 KHDRBS3 TRIM25 ELL SETD1A EXOSC5 SET ESS2 TOB2 SMG9 ARK2N U2AF2 TRIM38 PLK1 RNF40 TRMT10C KIF3B SYNRG DAB2 PDIA4 SCD5 RABGAP1 BRIX1 EIF3K POLR2I CDK5 GEMIN8 ANKRD40 C1orf52 A1CF ZNF106 PTBP3 MYBL2 MORC4 CPEB4 SGPL1 TRMT1L LLPH DPYSL4 HNRNPH3 CEP89 PRMT1 NOP2 SUPT6H ZSWIM8 PTPN2 ZFP36L2 SEC13 FAF2 TSSC4 PAIP2B SIRT2 MARK2 TTC13 CHLSN AQR ANGEL2 CHMP7 TEX9 OSBPL11 MRPL50 MRPL52 PSMC1 MRPL11 KBTBD8 IPO7 NFXL1 CCDC85C CPEB1 TMEM9 IPO4 CWC15 TLE5 EPS15 NUP58 ICE1 NONO OBI1 EMC10 KIF14 CFAP97 CIZ1 LSG1 WDR3 RRP15 MGME1 NDUFAF4 OFD1 TSLIG2 NDUFS1 TMEM160 OCRL GGA3 VRK2 EMG1 LPGAT1 RBPMS TTC17 PALD1 CDK11A MTHFD1L RBM27 FADS2 POLR2E LBR YTHDF1 EMC4 DYRK1A EIF2AK3 AP2B1 WDCP AP3S1 NOL8 CEMIP2 ZNF830 ZNF609 SAMD4B AHNAK RAE1 ANKLE2 MICAL3 GPATCH4 AHCYL1 UPF3B KHSRP RRP12 RTF1 YTHDF2 AP3D1 SRRM2 PSMB6 CAMSAP3 MARF1 SCAF8 MAD2L2 TRIM13 RPA2 AIFM1 HOXD13 TMX4 AHCYL2 RAVER1 TCHP PRRC2C GTPBP1 MPHOSPH10 TPGS1 MBOAT7 SQSTM1 RBM17 CCT6A PARP12 ERH VWA8 FHIP1B YWHAZ TRIP12 NUP210 IRF2BP2 CKAP4 NUP133 RUVBL1 PSMB4 TOR1AIP2 MRPS6 CEP85 CCT3 AGO3 DDX54 MAGOH CRKL PRPF6 FKBP5 PPP6R2 NOL9 MCRIP2 UTP14A NELFA SCFD1 GLUD1 EMD GLS ATP6AP1 RBM33 DTD1 ATXN2L PTCD3 MRPS30 SLC25A5 UNC45A EXOSC6 MGA SH3RF1 MRPS34 SMCR8 WRN GLMN TTK RC3H2 ESYT2 TLE3 DHX36 NCKAP5L CNOT4 SREK1 PSMA6 POLDIP3 MRPL21 NIPSNAP1 NUDT19 DVL2 LYPLAL1 PICALM RAB29 ITGA6 MACO1 PRRC2B PSMD1 CNOT6L BCAP31 ZC3HAV1 C8orf82 RBMX KCTD12 EXOSC3 KTN1 SALL1 CEBPZ GCFC2 POLR2D AP1B1 RPRD2 SIRT1 UBXN4 TACO1 ACSL3 PYM1 TTC31 RMP64 LINS1 ADCY9 UTP4 SEC23A NACC1 RSF1 PPP1R13B RBM11 MRPL28 ANKHD1 FASTKD5 FBRS LRSAM1 AKAP17A TRIM24 ITGA5 GOLGA4 ZEB2 C19orf25 ELAVL1 KMT2D KIDINS220 MRPS2 GNL2 DDX18 CPSF6 MATR3 IMP3 TLK2 TARS2 VMA21 LGALS3BP HEATR1 VANGL1 DSP AP4E1 PSPC1 BCS1L YTHDC2 NUP62 ANO6 CC2D1A WBP11 SRPRB POC5 MRPL10 ARHGAP32 SASS6 MAEL FAM120A CD2BP2 HAUS4 LETM1 CEP97 LEO1 SIK2 KRR1 XRN1 QARS1 NBAS RBMS3 ETFB LSM11 TLE4 HGS CSTF2 PATL1 PHF20 EARS2 SDHA CCDC66 GLE1 ANLN ASCC1 SMAP1 RRS1 BNIP1 PTDSS1 RIOK1 SLC9A1 CDC5L RAD54L2 EXOSC9 ZCCHC2 RNGTT RIBC1 CEP164 SMARCAD1 EXOSC8 PIH1D1 PHLDB2 LARP4 ZFHX3 BCAS2 NCOR1 PJA2 ZNF703 BICC1 HSPH1 MAP3K7 SFPQ TNRC6B NDUFS7 CWF19L2 BRCA2 CCDC77 EIF6 MYCBP2 TUT4 WDR46 DZIP3 FAAP20 DDX56 FKBP4 FHIP2A MRPL4 MRPS24 EMC2 PCNT RBM10 MPP7 GOLGA2 ZC3H7B QTRT2 PKMYT1 MRPL46 TCERG1 HADHA ACOT8 PABPC4 FDFT1 ZC3H4 ZC3H7A RC3H1 ISY1 HNRNPR TBKBP1 UNC119B CRTC2 UBIAD1 DHRS13 RPL7L1 NDUFA5 NDUFA7 CPSF4 AK4 SSX2IP THEM4 SIPA1L3 ANKRD52 DERL1 DDX23 NUP107 POLR2A SIX4 PFDN1 PSMD13 YARS2 DLG1 ARID3B PBXIP1 ALG9 MIB1 SEC24B KLHL15 R3HDM1 VARS2 VEZT SMPD4 MRPL16 IKBIP MBNL2 NCOA3 SUCO DACH1 NOS1AP GOLGA3 PSD3 RTEL1 NFIC BUD13 NAV1 SHKBP1 VAPA NDUFV2 PTBP2 ARNT TCF20 SYNCRIP PLEKHG1 TMEM201 CNTRL DENND4C HINT2 TANK CCP110 STIM1 SIPA1L2 CENPH MRPS9 MAK16 WDR75 PAIP2 LMNB1 LTAP1 HAUS6 NCBP1 SNX6 SNRNP70 FNBP4 NFX1 VBP1 UBE2J1 YWHAQ RUSC2 STX18 PEG10 FIP1L1 SNX18 STUB1 IMP4 CDKN2AIP PGAM5 TLE1 ZNF217 SUPT5H UBN2 MCM10 LEMD3 HAUS2 CNTLN OPTN PIK3C3 MRPS25 PHRF1 NMT1 DNAJA2 ALG13 ICE2 SECISBP2L TDRD7 HNRNPU SAMD9 MEF2D KIAA0753 CLNS1A EPN2 SUCLG1 ACBD5 SRRM1 TMEM62 BCL11A PYCR1 MRPS5 ETFA PRPF31 TNRC6A DNAJB1 PCID2 DYRK1B PUM1 PRPF40A CCSER2 LSM7 PPP2R5D TMCO1 TNIP1 WIZ TTC3 DDX19B ZNF136 ACTR6 NRBF2 FIBP SLU7 GOSR2 PPP4R3B SND1 CNOT2 POLR2B TIMM44 SMIM12 NDUFAB1 CS ZZEF1 TRAF5 NDUFAF2 MRPS7 MIDEAS RPRD1B DDX1 TBC1D5 PFDN5 NUP54 C9orf78 BCOR EMC9 ARID1B PTPN1 GIGYF1 SUGT1 MIB2 TRPM7 FAM111B LSM4 MRPS23 MOSPD2 RPL31 PPP6C EMC7 MAGT1 BYSL ANKRD28 ERCC5 DDX6 EIF4A3 PRKRA PARP14 NUP214 NUP42 RBM26 RBMS1 DOP1B FKBP8 MRPL53 DCAF7 METTL14 SAMD4A RBM7 NME7 ZFC3H1 PKP4 ANKRD17 NME4 RBMS2 RO60 CLSPN TMEM131 NDC1 DDX24 TXNL1 SPEN NBR1 EIF4E2 LRIG2 RTN4IP1 EIF4E SUN1 MRPL9 TFG NDUFA6 TOR1AIP1 ZCCHC3 PTPN3 SART3 RGPD1 USO1 TFCP2 NOC4L LDHB CCT5 QKI RBM47 NDUFV3 AGO2 TMEM214 DDX3X USP36 AIP HDLBP HMG20A ESYT1 STEEP1 PAXIP1 HMOX2 FBXO42 VPS37A LRPPRC WRNIP1 AFG3L2 MARK3 AATF ZSCAN18 ESF1 KNTC1 YARS1 IGF2BP2 CWC25 VPS37C MFAP1 STRBP XRN2 TOP3B MAGED1 LARP4B MRPS14 GARRE1 CTIF EIF3C FUBP3 RPL10A RALY NAP1L4 KARS1 CABLES1 GEMIN6 MECOM SLC33A1 PRPF8 EIF4A1 PPIF CCDC97 THEM6 MLLT6 MAGI1 SPOP LSM8 MTPAP TMPO MCM3AP C10orf88 PQBP1 SRSF1 SHMT1 MSH3 SPCS3 PRORP USP33 BAG3 CPD NKRF IQCC ALMS1 ELOVL2 INPPL1 CIC HNRNPM SPTBN1 ZNF598 ACOT2 H2AC6 RGPD5 NCOR2 EIF3G KIF1B PRMT2IP ARFGAP2 MORC2 PPIL2 PDCL ARHGAP21 HNRNPDL SCAF4 SMG1 MKRN1 TSLIG3A RINT1 SYNE2 RRP1 C1QBP UVSSA TNRC6C DLG5 SACK1H UBA2 MTREX GIT1 STRAP ARHGAP17 RPF1 HNRNPUL1 WDR33 FUBP1 ANKRD26 YWHAG RPGRIP1L HAUS1 DDX17 NUP35 AP3B1 NBEA FLII RRBP1 DDX5 NUP155 HNRNPA3 H1-4 VCPIP1 PYCR2 NDUFV1 DAZAP1 KPNA4 DEPDC1B IGF2BP3 CSDE1 FXR1 CGN HSD17B10 TEX264 RBM12 PTPN23 CNP ATPAF1 NOP56 ST13 MRPL43 TCP1 TBK1 HNRNPF CASP8AP2 DHX15 SOAT1 ARHGAP12 TOPBP1 EDRF1 HSPD1 BIRC6 BCAR1 PDLIM7 ARID2 NIPSNAP2 NOL11 PPP1R7 SELENOS CGNL1 EP300 SPATS2L HLTF NCOA6 THOC3 CHD7 LNPK POM121 NUDT21 RUVBL2 MRPS35 SMN1 MRPL47 ZNF318 PDK3 MSI2 FARP1 PREB GSPT1 TASOR HECA CCNB1 FBXW11 ZNF148 TRMT61B POM121C MXRA7 CSTF2T SENP2 LATS2 FAM193A SEC16A RTRAF CCNK METTL3 PAXBP1 STRIP1 ATAD2 DCP2 QRSL1 DCP1A CEP63 PPA2 PLEKHA5 DHX57 MMAB PALLD RETREG1 FANCI RTKN2 MCU RPS6KA5 CNOT12 MOB2 VCP KPNA3 SNRPA ZCCHC14 LSM1 POR SHROOM3 PDZD8 STEAP3 NCBP3 ALDH3A2 LTV1 AKAP1 RBBP6 SCLT1 RRP8 SORBS2 ZCCHC7 EMC6 TNPO2 WDR74 MRPL22 PROSER3 CAPRIN1 SEC23IP MRPL3 PTBP1 GRAMD1A PLCH1 KIFBP NXF1 TUBA1C MTDH SRSF11 HAUS7 CSNK2A2 MPHOSPH9 CREBBP RABL3

Column: jcb_202408042_tables2.xlsx-F-Datasets_vertebrates-Ensembl_gene_ID_3
Genes (1785): ACBD3 EPN2 SEC24A UBAP2L USE1 NDUFS7 CDKN2AIP WDR36 UNK GGA1 SLIRP TNIP1 BTG2 RPA2 EXOSC5 SMG5 MORC2 RAPH1 ACAD9 PRKCD ORC5 PTPN14 PES1 MICAL3 DOT1L MOSPD2 ZMPSTE24 LSM11 MPP7 TOR1AIP2 PHF20 PTDSS1 MRPS26 EXOSC6 RPL10A AKAP1 PHKA1 CS CLPX SNRPD1 SENP1 C9orf72 ITPR2 TPM4 HOXD13 CEP295 FHIP1A OFD1 TRAF5 NOC3L PFDN1 MTIF2 DNAJC7 WDR74 GLMN ESRP2 DHX57 DDX19B DHX8 RRP8 EIF4ENIF1 FASTKD5 SEC23A MYCBP2 NUDCD2 PEG10 YEATS2 WDR6 SRSF6 KPNA4 ZFP36L2 VRK2 DDRGK1 CDCA3 FRAS1 METTL3 CEP55 THOC5 SSR1 R3HDM1 RPAP2 PRP4K KHSRP SLC25A5 ERCC5 C1QBP OSBPL3 YWHAQ ASCC3 CDC37 NOP2 DHRS7 RBM20 CCT4 HAUS4 KNTC1 CBL BRIX1 DDX31 TIMM44 TLE1 TEX2 THEM4 TDRD7 DIS3L2 ST7 TRPS1 KDM2B NUP62 LSM7 TSG101 EIF3F CCDC66 CSDE1 ASCC1 DDX56 RPS15A RBM8A HLTF PROSER3 LIMD1 SF1 NELFA EIF3I NUDCD3 NOS1AP EDC3 IPO8 TFG GRSF1 SNRPD2 XAB2 TFCP2 SCFD1 YTHDF1 AP2A1 NOTCH2 SASS6 FHIP1B SLC4A7 FAM120A LARP1 SCAF11 HNRNPUL2 CRTC2 CEP97 UBAP2 GPAT3 PPP6R1 SCAMP3 RAB29 INTS4 PSMB6 CAV1 PPP6R3 THUMPD3 NLE1 CGNL1 DAB2 ARL6IP5 CHD8 USP11 BEND3 CAMLG LMAN1 CHD5 FXR1 FBRSL1 POM121 AP3S1 PICALM EMC2 GOLGA2 RABGAP1L RPN1 FAM120C TROAP NUP54 ATP6AP1 TMPO ZNF106 NVL ABCF3 EIF4G2 CDC5L ENTR1 IRF2BP2 NONO SPATA2 PSMA1 FARP1 MRPS16 ZC3H14 JPH1 PIK3C2A NUP58 IPO7 CDR2 ITPR3 FAM184A CNOT2 GOPC SMARCAD1 THEM6 GSPT2 C19orf47 PSMD1 NOM1 MRPL21 ITPR1 PLRG1 VAPB MARK2 STX18 CDK5RAP2 DDX6 DNAJC10 SHROOM3 INTS9 SIPA1L3 METTL14 LRSAM1 RASSF8 PNISR USP39 EXOSC8 CCDC12 SZRD1 RAB7A NAA35 HSD17B10 CPSF7 EXOSC2 MACROH2A1 GPATCH4 VARS2 SRSF11 SPG11 ELAVL1 SNRPC KIF13B EP300 TSLIG3B CCNK LUZP1 ZCCHC3 PEAK1 PFDN2 HCFC2 MRPS30 LSM6 TET1 PARP12 UTP4 YKT6 C1orf52 PPP2R5C RUSC2 GGA3 PPP6C CUL3 CNOT8 WTAP TXLNA FAM120B CHMP7 ATP6AP2 NFX1 SYNE3 BTG1 BUB1B PIH1D1 U2AF1 CTNNAL1 RBM28 RBM27 TUT7 PTPN1 MRPL47 EIF4E2 MCM3AP STRBP MAGED1 SAR1A PATL1 KDM1A USP36 RPTOR CTIF SNRPG LAS1L SACK1B PIK3R1 NSDHL MRM3 BZW2 AATF LARP6 HAUS7 ZDBF2 FUBP3 RAVER2 VMA21 KMT2A SURF6 DLG1 POP7 PRMT2IP CNP GRIP1 TOPBP1 PHRF1 MIB1 GSPT1 ESS2 NPAT CEP85L VMA12 MORC4 KIFBP ARID3B MDH2 BCAR1 TRIM33 LARP4 MAP7D3 MRPS10 TRIM56 RBM4 DDX54 NAV1 MKRN1 MRPL43 STIL NCBP1 ZNF24 MIDEAS ARHGAP12 PRPF40A AARS2 SLX9 NDUFA9 FAM193A RNF40 DTD1 SETD5 RCL1 TACC1 CACYBP NUMBL PRPF31 FKBP3 CMTR1 SREK1 KIAA0232 ANKRD26 PAN3 TMX1 TRIP6 ZFC3H1 SUPT6H TRAF7 RAE1 STRAP NEDD1 STAU1 TTK TXNL1 NOL8 HOMEZ GLS MTREX NUP205 RAB3GAP2 SMAP1 MTNAP1 NDUFS2 GLE1 SLC9A1 SDAD1 SEC61B TMEM9 NUDT19 SUCO MED27 KRR1 ITGB1 PALD1 TSR1 AP1B1 IMP4 MPHOSPH10 YWHAE LETM1 PHB1 ECHS1 TRMT61B SMG9 FBXO42 SNRPA1 NETO2 XTBD1 TCF7L2 ADAR VCP DHX36 CLP1 OCIAD1 DYRK1B DAP3 SNRNP70 AK4 PCF11 MRPS18B POR NUCLEOLIN ALMS1 MRPL44 AUP1 SHKBP1 FAF2 TBK1 CRNKL1 ZNF362 NEK4 ZNF318 EMC4 SCYL2 SPCS3 AIP DIS3L ZC3H7B DNAJA1 LRRC49 PCNT XRN2 BAG2 LSM5 VWA8 NOP14 PLXNB2 TRIM25 EIF2A LPP AP2A2 MAK16 RPF1 OSBPL11 WDCP AGO2 EMC9 MRPS22 ICE1 PPP4R3A NCOR2 TMEM38B LIG1 ZFHX3 ITSN2 CEBPZ HAUS1 TMEM201 TBKBP1 HEATR1 GPBP1 EFTUD2 NMT1 PRRC2A GRAMD1A MEX3A YWHAG KIZ TTC3 PKP4 RPS6KA3 MRPL16 CIC RBPMS KMT2D RIOK1 AAAS SMCHD1 GOSR2 UPF3B ZCCHC8 CREBBP HNRNPK MRPS2 LSM2 MAD2L2 EIF4A1 DSG2 EIF4E BICRA PIK3C3 SDHA FNDC3B HELZ NCKAP5L CFAP97 TSHZ3 TRIM27 TYMS FIBP ERH RBM11 PAXBP1 CSTF2 HNRNPDL MRPL53 IGF2BP3 ARFGAP2 RNF214 POLR2G SGPL1 PPIF RAI1 SNRPE PPA2 FXR2 MRPL37 DDX49 NBEA ZNHIT3 CUX1 BYSL CEP350 CHP1 G3BP1 GSE1 EIF3H HINT2 TAF15 NCOA2 FANCI WDR3 YTHDC2 AFDN MRPS28 PRPF3 PAN2 RBMS2 OBSL1 TCERG1 ARID3A PTPN23 SACK1H TP53BP2 CLINT1 RPL7L1 MRPL15 DDX17 KIAA1671 STXBP4 ATXN2L HABP4 SPAG5 FBXO38 IMP3 N4BP1 HNRNPC GCFC2 UBE4A NOL11 CLIC1 PYCR3 KLHL15 ATXN2 PARD3 AP2M1 CIAO1 USP47 MACO1 LDHB HNRNPU HSPD1 GAK RBM26 PHLDB2 EBNA1BP2 SNRPA AGBL1 ARID1A STEAP3 ZNF703 HADH ZSWIM8 WBP4 UPF2 CSNK2A2 LARS1 NIFK PHF8 TCF20 MRPL52 QTRT2 C10orf88 FAM193B GEMIN2 ZEB2 CAPRIN2 CCT7 UBR5 UTP18 DVL1 SRSF9 NFRKB LSM8 EMC3 ANGEL2 TOB2 ECPAS CGN API5 AP3D1 RUVBL1 RBM25 RRP1 KNL1 RBM3 GTPBP4 ALYREF CSPP1 HARS2 HERC1 YWHAH NOVA2 BCL9 EIF3M RGPD1 ADCY9 TASOR ELL PLEKHH2 IGF2BP1 CLNS1A CPAP EDC4 CELF2 SNRNP40 TLK2 HNRNPA3 DDX5 ATAD3B TTC28 E2F4 MTDH SUGP1 EIF3A TPM3 AFG3L2 NDUFA2 ACOT2 ANKRD17 CNOT4 RTN4IP1 LRPPRC SYF2 TBC1D5 SETD1A BRCA1 NUP88 PRKCI DDX3X ATL1 SRP72 SYNRG ESYT1 NBAS ZNF830 ACSL3 ALDH9A1 MRPL50 KIDINS220 HMG20A DLST KIAA1217 KIAA0753 POLR2D PALLD GGA2 LSM14B MFAP1 NCOA5 SND1 SMG1 CTNNBL1 SIX4 CDCA2 FNBP4 MCRIP1 HADHA CIP2A PCBP1 HNRNPA2B1 CNTRL RBM12 LZTS2 PHAX TMEM131 NIN TBL2 SRPRA ILF2 RPLP0 CDC20 SMCR8 SEC16A LARP4B CCDC77 SCAF4 CCDC97 PPP2R5D DDX20 RBM17 DVL3 KHDRBS3 TLE3 PLK1 IFT81 PPP1R13B PTBP3 IQCC SIPA1L2 RPRD1B AGO1 PYCR2 ELOVL2 MLF1 ACTR6 PWP1 PQBP1 FOXM1 GIGYF2 CPEB4 NUP133 MCU NPM1 IRS2 FMR1 CACTIN CPSF4 WRAP73 TMEM214 DPYSL4 PSPC1 ANKRD28 SYNJ1 TNIP2 NUP188 NUP35 EIF3C ZZEF1 NDUFA12 POM121C TNRC6C XRN1 KTN1 CDK11A FHL2 PDCL HNRNPH3 NDUFA6 NCBP3 RING1 NCOA6 TYW1 REEP2 CNKSR3 NIPSNAP2 RPL27 CCDC9 CNOT12 NME4 SNX19 FHIP2A RECQL5 ESYT2 HNRNPUL1 GPS2 CELF1 POLRMT DOCK4 PDCD7 MATR3 SRRM1 MRPL11 DACH1 PTCD3 NFIB PGRMC1 WIZ COIL PUM1 SEC23B CCNB1 GKAP1 NDUFV1 RGPD5 ARK2N MRPS18C PRRC2C EIF3B TDRD3 MRPL9 VPS37A BCAP31 CCDC174 CPSF6 TMEM62 CHD7 HNRNPF IARS2 ANP32E PSMD13 TELO2 CCT2 DIDO1 EXOSC4 EIF6 ETFB AKAP17A AQR NPLOC4 ZNF136 NUP50 ASCC2 ANKRD44 HIP1 TTF2 E2F6 ANKHD1 ERAL1 H1-10 SRRM2 DHX40 TNIK RPAP3 SNRPB TMEM131L SUPT5H POLDIP2 TRPM7 ZBTB9 STIM1 MTR HNRNPL RPRD2 GPAT4 TIAL1 LEMD3 RBM34 TBC1D20 PSMA6 PCID2 SUPV3L1 ZMAT2 CNOT3 STBD1 DHRS13 ZBTB10 TOP2B NAP1L4 STX5 CNOT10 NDUFS8 RBM47 CAPRIN1 RRP12 YARS1 CWC27 PCM1 NDUFS6 SPEN BZW1 NELFE TMEM109 UBXN4 NUFIP1 SELENOS GNL2 SLU7 HOOK3 PRRC2B HAUS3 MRPL22 LEO1 SAMD9 DENND4B TTC13 DHX16 AGFG1 CLPP MRPL45 VMA22 SUCLG1 ZCCHC24 SLC25A4 IFT74 ZCCHC7 UBIAD1 SNX6 HNRNPM SPCS2 STRIP1 CEP152 TTC17 RTRAF PSD3 MBOAT2 TSLIG3C MPHOSPH9 MIF4GD CC2D1A C8orf82 PRKRA VCPIP1 MGA SUN1 ICMT MRPS17 CNOT6 MRPL1 TRMT1L EMC1 SAMD4A C19orf25 CASK BMP2K EMC10 STEEP1 EIF3E MAP3K7 SMAP2 CWF19L1 SHMT1 ACAT1 YJU2 BUD13 TSSC4 CEP85 GEMIN5 CWC15 PDK3 EMD LSM3 SLC33A1 PUM3 NFS1 CSTF2T NIP7 TTC31 EARS2 BBS2 NDUFAB1 CDC40 NDUFA5 OCRL CNTLN MXRA7 GTPBP10 LMNB1 SCAPER H3C12 CPEB2 UBN2 PSMC3IP CNOT11 DHX29 CEP112 NME7 GTPBP1 TBC1D2B RCOR3 DLG5 G3BP2 HIVEP1 WDR12 MOB2 GEMIN4 CRKL SNW1 MMAB TPGS1 NOL10 MKRN2 RTKN2 DSP MRPS27 BCOR TMX4 PDCD11 BIRC6 WDR41 USP54 RABL3 SF3B1 SUN2 AGO4 GOLGA4 SCAF8 TARDBP MRPS14 R3HDM2 SYNCRIP RNMT OAT PRR12 PLEKHA5 PREB SRSF1 MRPS35 HNRNPR BICC1 DDX50 ARHGAP32 LSG1 FKBP4 WDR75 RBM10 ALDH3A2 TMCO1 THOC2 KARS1 PRPF4 AGO3 YWHAB VPS37C MRPS25 NCOR1 H1-3 MRTO4 DNMBP IFT57 PPWD1 L3MBTL2 MTHFD1L RBMS3 NOC4L SETD2 EXOSC3 TRIM37 UGT8 WRNIP1 N4BP2 RPP25L SPRY4 MAGOH SEC23IP CUL1 NOP53 SHROOM1 IGF2BP2 ZNFX1 WBP11 ELAC2 RRP15 HDLBP BTAF1 FAAP20 IGF2R SAP18 TMEM209 FBRS NFIC STAU2 SQSTM1 PFDN5 ZBTB21 DDX23 NISCH PTPN13 TTC14 UQCC1 PCGF1 REEP4 HOOK1 PARP16 HSPBP1 PAIP2 BCLAF1 PCBP2 RRS1 PNRC1 ESF1 GARRE1 KHDC4 CPSF2 SNRNP200 ZC3H11A ARNT FIP1L1 TEX264 MIS18BP1 EIF2AK3 MRPL42 MYBL2 CLCN7 DDX1 EXOSC1 OTUD4 AHI1 PYCR1 USP30 ANKLE2 LPGAT1 NDUFS3 RNF20 ZNF629 PKMYT1 UNC45A NUP107 NELFCD MASTL MRPS9 KHDRBS1 ZBTB5 TTC4 MRPS31 ITGA6 ASNS TRIM26 DNAJC16 CCDC85C KEAP1 HECA MRPL48 YWHAZ CEP63 VANGL2 UTP20 ZCCHC14 ZNF346 PDRG1 USP33 YLPM1 UVSSA POLR2E EIF3K MAEL MAGI1 SECISBP2 RPL30 TNRC6A ZMYM4 SOAT1 SUFU ANKRD40 LINS1 YBX1 PAXIP1 EIF4B SRRT TRIP12 LYPLAL1 CEP72 DNAJA3 PPP4R2 BAG3 DEPDC1B PWP2 OBI1 TOR1AIP1 EXPH5 INTS12 GLUD1 MRPL49 NOL7 YARS2 NUP153 C1D KPNA3 PLEKHA7 ZNF451 TMEM160 VKORC1L1 DCP1A DZIP3 ZNF608 SCAF1 TRIP11 SNAP47 PDLIM7 H1-4 MIA3 ZCCHC2 SUPT4H1 CLPTM1 DOP1B ARHGAP21 NDC1 MARF1 MRPS23 RPL23 CABLES1 NOP56 RBMX LNPK WRN PPP4C LTV1 ZNF598 RTEL1 CLSPN MRPL10 RPL11 CCDC14 RC3H2 TAB2 UTP11 MRPL3 ZFR DPCD ACOT8 HAUS6 TRA2A NUFIP2 MRPS5 DHX9 RPP40 CNOT9 SIRT1 PIK3AP1 DHPS TAB3 MRPL12 SIK2 CASP8AP2 HNRNPAB PDIA4 LSM12 BTF3L4 CD2BP2 IPO4 SPATS2 RPF2 CDC73 AZI2 CLGN LLPH BCL2L2 UBR4 TUT4 KCTD12 MRPS24 AP3B1 RPS10 CISD2 LSM14A ARMCX5 NUP155 QSER1 PPIH PRPF6 THOC3 SART3 CPD NIPSNAP1 POLR2C TCP1 HSPA4 PRMT5 CYB5A RETREG1 FLII BLM DDX27 BOP1 SUGT1 MARK3 TUBB3 EP400 SLC30A9 CEP89 STIP1 NDUFV3 BTG3 TCHP FOXK1 RAB3GAP1 SIPA1L1 ALG13 FUBP1 PPIL2 UBA2 HSPH1 BRCA2 SYNE2 ICE2 USP10 NRBF2 DNTTIP2 MCM10 PNPT1 TACO1 CKAP4 EIF2AK2 KLC2 SALL2 ANLN MRPL28 TAB1 CDR2L CCP110 PRCC QARS1 STT3A TTC1 FADS2 PASK TRIP4 NEK1 STRN4 MMS19 MSI2 GOLGA3 RPL31 NACC1 NUP42 BMS1 PIP4K2C HNRNPD NDUFV2 MOV10 HAUS2 TRIM24 SLC6A15 BCAS2 PGAM5 MRPL14 CCT5 POLR2L TNPO2 MLLT10 RALY RBBP6 ATF6 ATAD2 PPIL4 SENP6 NCOA1 POC5 FOXO1 FBXW11 CASC3 CBLL1 ZC3H7A KGD4 PRPF8 SEC22B CWF19L2 SPATS2L H1-0 SET RRBP1 UBAC2 EIF4G3 CCT3 ZNF148 NUDT21 TSLIG3A TSLIG2 FNDC3A DNAJC1 RSL1D1 INTS1 CAMK2G THOC7 SEC24B ST13 QRSL1 PUS7 CNOT1 UPF1 GEMIN7 RAD18 MIA2 DERL1 PTPN3 ZC3HAV1 YBX3 WDR33 PABPC4 TXLNG SALL1 RPS3A EMG1 PLEKHG1 PSMD7 INPPL1 MYCBP TRMT10C QKI SMN1 EXOSC9 AIFM1 THOC6 DAZAP1 NCOA3 MRPS7 XPO5 DIAPH3 RSF1 SORBS1 OGDH ATP6V1F CWC22 C9orf78 MAML1 CDK5RAP3 STUB1 DCP2 AHNAK DHX33 KIF14 ARID2 EIF4A3 MAGT1 CENPH MRPL24 U2AF2 IPO11 CCDC138 NIPBL PRPF19 MBNL1 CEP135 PRORP SENP2 RINT1 CIZ1 SAMD4B ACOT1 CPEB1 SSX2IP MGME1 POLDIP3 NBR1 CENPC DNAJA2 RBM33 RBMS1 SKIC2 UBE2J1 MLLT6 SFPQ ALG9 ITGAV SNRPB2 KANK2 RO60 TANK SNRPF LENG8 PUM2 NDUFAF4 CCAR1 DCAF7 IK KIF1B SEC13 GEMIN6 PABPC1 CCDC88A KIF1C ZC3H18 PHLDB1 LGALS3BP PEX5 NOP16 TM9SF3 MEF2D MAPRE1 EDRF1 ATP5MG EMC8 SCD5 C1orf226 FASTKD2 ARID1B SMPD4 MBOAT7 DHX30 DYRK1A CWC25 SIRT2 SORBS2 NUDC PARN FUS MEX3D NUP98 LBR SYMPK LARP1B UBE2O FAM111B INTS10 EIF3L NUMB NXN RPS6KA5 SUCLA2 EXOSC7 RABGAP1 PDCD4 AHCYL2 FAM135A PLCH1 PRMT1 PSMB4 PARP14 PPP6R2 ANO6 RTCB LSM1 CNOT7 IBTK PDE3B RAD54L2 SPNS1 FKBP5 RPGRIP1L SLC25A6 TARBP2 MIB2 ZC3H4 KHNYN POLR2B AP1G1 NDUFA7 PPIE ARHGAP17 CCT6A USO1 SFXN1 DDX24 MRPL38 AP2B1 SLC4A1AP PPP4R3B STIM2 KBTBD8 RIBC1 NYNRIN TBC1D31 CCAR2 TRIM13 MRPL4 ZNF217 PJA2 GEMIN8 TLE5 AFG2B BLTP2 SMG6 PFKM CLUH GRAMD1B VBP1 ATPAF1 NXT1 EIF3G LRIG2 POLR2I LSM4 STRN3 HNRNPA1 RBM6 PDK1 TAPT1 EWSR1 MAP2K1 DVL2 NUP214 MRPS34 CEP192 DICER1 RP9 LZTS1 RTF1 PAIP2B PPP1R8 ARFGEF3 WDR43 FKBP8 ACBD5 GPHRA RRP1B PDZD8 NMNAT1 DCP1B HMOX2 AHCYL1 CCSER2 VAPA SPOP KIF7 CCDC6 ANKRD52 HDAC3 CHTOP RUVBL2 PTBP2 SPTBN1 TBL3 PSMC1 DGKE IKBIP NFXL1 WASHC5 LATS2 BCS1L SSBP1 ITGA5 DHX38 PRPF38A NDUFS1 PPIL1 MRPL46 BCR PCGF6 EPS15 NDUFS4 TUBA1C CEMIP2 TRA2B NKAP SYNM CPVL LRRC59 PHF3 SRPK2 PEX19 PBXIP1 SCLT1 PTBP1 MRPL39 PAIP1 SEC11A UTP14A CEP131 CYLD CDK5 PIBF1 EMC7 MSH3 AHCY DCAF13 VANGL1 PTPN2 SMG8 ELAVL2 DHX15 TEX9 SLC12A2 DDX41 HGS TLE4 QTRT1 NOL9 CLTC VEZT WAC SNX18 CRK MRPS6 VIRMA CAMSAP3 KIF3B YTHDF3 STT3B ARHGEF18 NDUFAF2 OPTN H2AC6 RNGTT PIAS1 MBNL2 CDKAL1 SF3B6 RC3H1 UNKL SRPRB CCDC18 MMGT1 HROB ITSN1 UTP15 CARS2 GPATCH8 GPBP1L1 RBM7 KNSTRN NXF1 CSTF3 DENND4C TARS2 ISY1 RPS2 ASPM CHLSN UNC119B RBM5 FBF1 SEC63 MTPAP PYM1 SERBP1 ETFA MCRIP2 RAVER1 CAMK2D EIF4G1 CLCC1 CCDC47 INF2 ZNF609 OSBPL8 AKTIP RMP64 ILF3 TOP3B SHMT2 CEP164 FDFT1 BCL11A SH3RF1 SMIM12 BUD31 CNTROB CSNK1A1 EIF2B1 UBXN8 PPP1R7 UTP6 TNPO1 RBM22 ABRAXAS2 JMJD1C YTHDF2 PPHLN1 AP4E1 NDUFAF5 FARSA NUP210 WDR62 TRIM36 GORASP2 GIT1 WDR46 PCIF1 SMG7 NKRF LMNB2 ZMYM1 SECISBP2L CNOT6L PGRMC2 EIF4A2 MPHOSPH6 LTAP1 TRIM38 FTSJ3 MSI1 C2CD5 TNRC6B MECOM GIGYF1 SF3B3 A1CF ARHGAP1 MLF2 UBTF HLA-C ZSCAN18 UCK1 EMC6 DDX18 BNIP1 TEX10 TENT4B NAP1L1 RRP9 MARK1
